Gene lists read by software from the paper's tables and supplementary files (Rummagene). Names were converted to human gene symbols, whatever the organism studied; row order is not kept.

Genes (189): PLA2G10, CSNK2A1, PDE5A, ALDH2, CISD1, CA7, ERN1, PLA2G1B, GRM4, CES2, TTR, HSD17B2, CALM1, FLT3, CA5A, AHR, PLA2G5, CD38, PKN1, AMY1A, CA14, KLK2, SLC10A2, TNF, IMPDH2, AKR1C2, F2, SRD5A1, ACHE, ARG1, PLK1, AKR1B10, MPG, AKR1C1, APP, TNKS2, XIAP, CDC25A, EIF4A1, CES1, GSK3B, CA2, VEGFA, ALPL, HTR2C, PTPRS, BACE1, LCK, NOX4, EDNRA, KDR, CA3, NAE1, PTGER4, PTGER1, AURKB, ADRA2C, CA4, ALOX5, SLC9A1, AKT1, ADORA3, AXL, AR, MAOB, PIK3R1, TERT, CTSB, IL2, MAOA, KLK1, PIK3CA, AKR1C3, CA5B, PIM1, GRK6, CDK2, ABCB1, IGF1R, CXCR1, AKR1A1, ST6GAL1, CA9, TOP1, NEK1, PIK3CG, GPR35, SRC, AVPR2, AURKC, MMP13, GLO1, SERPINE1, CBR1, GRM5, PTGS2, PLG, CDK6, MPO, PARP1, COMT, CYP1B1, FDFT1, DAPK1, HNF4A, ADORA1, CDC25C, NQO2, CDC25B, NEK2, DNM1, TLR9, AKR1C4, MMP2, TBXAS1, AURKA, PIK3CD, ABCC1, PPARG, SYK, ESR2, CAMK2B, HSD17B1, MET, ALOX12, GRM2, SLC5A1, ALPG, BCHE, SHBG, CA1, FLT4, NEK6, TDP1, KDM4E, ADRA2A, ESRRA, RXRA, CDK4, PTPN1, TYMS, PFKFB3, PTK2, TYR, RPS6KB2, SQLE, EGFR, PYGL, PRKDC, HPRT1, ESR1, SLC5A4, CDK1, MTOR, MMP9, SLC28A3, CYP19A1, PLA2G2A, KDM1A, DRD4, PGF, GUSB, ABCG2, SLC5A2, TNKS, ALK, AKR1B1, HDAC7, XDH, PTGS1, CTSL, CA6, CYP11B2, POLB, NUAK1, RPS6KA3, NMUR2, TAS2R31, DAO, ADORA2A, PLK4, MMP12, SLC22A12, CA12, ALOX15, CA13, PDGFRA, MMP3, CFTR
Column: mmc1.xlsx-Supplementary_Table_S2-Unnamed_4

Paper: PMC10963208
